Paper: PMC11945306
Gene lists read by software from the paper's tables and supplementary files (Rummagene). Names were converted to human gene symbols, whatever the organism studied; row order is not kept.

Column: jjae155_suppl_supplementary_tables_s1-s24.docx-1-Mucin_gene
Genes (17): MUC12, MUC15, MUC4, MUC16, MUC1, MUC20, MUC5AC, MUC3A, MUC19, MUC17, MUC6, MUC2, MUC13, MUC21, MUC7, MUC22, MUC5B

Column: jjae155_suppl_supplementary_tables_s1-s24.docx-3-Mucin
Genes (15): MUC4, MUC5B, MUC17, MUC3A, MUC20, MUC15, MUC21, MUC1, MUC16, MUC5AC, MUC6, MUC13, MUC2, MUC12, MUC19
